Paper: PMC10042326 (part 1 of 4)
Source: Rummagene, which extracts columns of genes from supplementary tables. Genes are given as human symbols even where the study used another organism, and not in the table's order.

Column: Table_11.XLSX-Sheet1-S11_Table_Expression_of_upregulated_ER_UPR_and_autophagy_genes_in_glomerular_cells; Table_10.XLSX-ER-UPR-Unnamed_16
Caption: (**Supplementary Table S11**)  Click here for additional data file
Genes (93): ARF4, ARFGAP1, ATP6V0D1, ATXN3, BAG2, BAK1, BAX, BCAP31, BET1, CCT4, CCT7, COPB1, COPB2, COPE, CREB3, DAD1, DDIT3, DERL1, DERL2, DNAJA1, DNAJB2, DNAJC1, DNAJC10, DNAJC3, DPAGT1, EIF2S1, ERP29, EXTL2, EXTL3, FKBP14, GFPT1, GMPPA, GMPPB, HLA-A, HLA-B, HLA-C, HLA-E, HLA-F, HLA-G, HSP90B1, HSPA4, HSPA5, HSPA8, HTRA2, KDELR3, LMAN2, LMNA, MAN1B1, MAN2B1, MANF, MAPK10, MOGS, NANS, NGLY1, NR3C1, P4HB, PDIA4, PDIA5, PDIA6, PFDN2, PGM3, PLAA, PPP2R5B, RBX1, RPN2, SAR1B, SEC13, SEC24C, SEC24D, SEC61B, SEC61G, SHC1, SIL1, SREBF1, SRPRB, SSR2, SSR4, TAP1, TAPBP, TMED9, TRAF2, UBA52, UBE2D2, UBE2I, UBE2J1, UBXN1, UFD1, UGGT2, USO1, USP14, VCP, XBP1, YIF1A

Column: Table_11.XLSX-Sheet1-Unnamed_6; Table_10.XLSX-Autophagy-Unnamed_16
Caption: (**Supplementary Table S11**)  Click here for additional data file
Genes (110): ADRB2, ATG3, ATG4A, ATG4B, ATG7, ATG9A, ATP13A2, ATP6V0A2, ATP6V0B, ATP6V0D1, ATP6V0E1, ATP6V1D, CALCOCO2, CAMKK2, CASP3, CDC37, CDK5, CHMP2A, CHMP4A, CLU, CTSK, DAPK2, DAPK3, DNM1L, DRAM1, DYNLL1, EIF2S1, EIF4G1, EIF4G3, FBXL2, FEZ1, FIS1, GAPDH, HK2, HMOX1, HRAS, HSPA8, HTR2B, HTRA2, HTT, IFI16, IFNG, IFT20, IL10RA, IRF8, KDR, LGALS8, MAP1LC3C, MAP1S, MAP2K1, MAPK1, MAPK10, MCOLN1, MID2, MRAS, MTMR9, NEDD4, NRAS, NRBF2, PAFAH1B2, PIK3C2B, PIK3C3, PIK3CD, PIK3R3, PIP4K2A, PLAA, PLEKHF1, PLK2, PLK3, PPP2CA, PRKAG1, PTEN, PTPN22, PYCARD, QSOX1, RAB8A, RASIP1, RGS19, RPN2, RPS6KB2, RRAS, S100A8, S100A9, SH3GLB1, SNAP29, SNCA, SNF8, SNRNP70, SPTLC2, SQSTM1, SREBF1, SRPX, TCIRG1, TICAM1, TM9SF1, TMEM208, TMEM59, TP53, TRAF6, TRIM21, TRIM22, TRIM5, TSG101, TSPO, UCHL1, VCP, VDAC1, VPS28, WDR41, XBP1

Column: Table_5.XLSX-Sheet1-Unnamed_1
Caption: autophagy PCR array (PAXX-084Y, Qiagen), and we subjected these genes to a GO analysis (**Supplementary Table S5**)  Click here for additional data file
Genes (98): AKT1, AMBRA1, APP, ATG10, ATG12, ATG16L1, ATG16L2, ATG3, ATG4A, ATG4B, ATG4C, ATG4D, ATG5, ATG7, ATG9A, ATG9B, BAD, BAK1, BAX, BCL2, BCL2L1, BECN1, BID, BNIP3, CASP3, CASP8, CDKN1B, CDKN2A, CLN3, CTSB, CTSD, CTSS, CXCR4, DAPK1, DRAM1, DRAM2, EIF2AK3, EIF4G1, ESR1, FADD, FAS, GAA, GABARAP, GABARAPL1, GABARAPL2, HDAC1, HDAC6, HGS, HSP90AA1, HSPA8, HTT, IFNA1, IFNA10, IFNA13, IFNA14, IFNA16, IFNA17, IFNA2, IFNA21, IFNA4, IFNA5, IFNA6, IFNA7, IFNA8, IFNG, IGF1, INS, IRGM, LAMP1, MAP1LC3A, MAP1LC3B, MAPK14, MAPK8, MTOR, NFKB1, NPC1, PIK3C3, PIK3CG, PIK3R4, PRKAA1, PRKAA2, PTEN, RAB24, RB1, RGS19, RPS6KB1, SNCA, SQSTM1, TGM2, TMEM74, TNF, TNFSF10, TP53, ULK1, ULK2, ULK3, UVRAG, WIPI1

Column: Table_4.XLSX-ER319_and_Autophagy_547-S4_Table_ER_UPR_and_autophagy_genes
Caption: 203 ER/UPR genes in the KEGG+Qiagen dataset for a total of 319 ER/UPR genes (**Supplementary Table S4**)  Click here for additional data file
Genes (309): ACADVL, ADD1, ALG2, AMFR, AR, ARCN1, ARF4, ARFGAP1, ARFGAP3, ATF4, ATF6, ATF6B, ATG12, ATP6V0D1, ATXN3, ATXN3L, B2M, BAG1, BAG2, BAK1, BAX, BCAP31, BCL2, BECN1, BET1, CALR, CANX, CAPN1, CAPN2, CASP12, CCT4, CCT7, CEBPB, CEBPZ, CKAP4, COG3, COPA, COPB1, COPB2, COPE, COPG2, CREB3, CREB3L1, CREB3L2, CREB3L3, CREB3L4, CRYAA, CRYAB, CTDSP2, CUL1, CUL7, CXXC1, DAD1, DCTN1, DDIT3, DDOST, DDX11, DERL1, DERL2, DERL3, DNAJA1, DNAJA2, DNAJA4, DNAJB1, DNAJB11, DNAJB12, DNAJB2, DNAJB9, DNAJC1, DNAJC10, DNAJC3, DNAJC4, DNAJC5, DNAJC5B, DNAJC5G, DPAGT1, DYNC1H1, EDEM1, EDEM2, EDEM3, EIF2A, EIF2AK1, EIF2AK2, EIF2AK3, EIF2AK4, EIF2S1, ENGASE, ERLEC1, ERN1, ERN2, ERO1A, ERO1B, ERP29, ERP44, EXTL1, EXTL2, EXTL3, FAM20B, FBXO2, FBXO6, FKBP14, FKBP4, FKBP5, GANAB, GANC, GBF1, GET3, GFPT1, GFPT2, GMPPA, GMPPB, GOLGB1, GOSR2, GSK3A, HDGF, HERPUD1, HFE, HLA-A, HLA-B, HLA-C, HLA-E, HLA-F, HLA-G, HSP90AA1, HSP90AB1, HSP90B1, HSPA1A, HSPA1B, HSPA1L, HSPA2, HSPA4, HSPA4L, HSPA5, HSPA6, HSPA8, HSPBP1, HSPH1, HTRA2, HTRA4, HYOU1, INSIG1, INSIG2, KDELR3, KLHDC3, LMAN1, LMAN1L, LMAN2, LMNA, MAGT1, MAN1A1, MAN1A2, MAN1B1, MAN1C1, MAN2A2, MAN2B1, MAN2C1, MANF, MAP1LC3A, MAP1LC3B, MAP2K7, MAP3K5, MAPK10, MAPK8, MAPK9, MARCHF6, MBTPS1, MBTPS2, MCFD2, MGAT2, MIA3, MLEC, MOGS, NANS, NFE2L2, NGLY1, NPLOC4, NR3C1, NR3C2, NSFL1C, NUCB1, NUS1, OS9, P4HB, PDIA3, PDIA4, PDIA5, PDIA6, PFDN2, PFDN5, PGM3, PGR, PLA2G4B, PLAA, PPIA, PPP1R15A, PPP2R5B, PREB, PRKCSH, PRKN, PSMC1, PTGES3, RAB1A, RAD23A, RAD23B, RBX1, RNF103, RNF139, RNF185, RNF5, RPN1, RPN2, RPS27A, RRBP1, SAE1, SAR1A, SAR1B, SCAP, SCFD1, SEC13, SEC23A, SEC23B, SEC24A, SEC24B, SEC24C, SEC24D, SEC31A, SEC31B, SEC61A1, SEC61A2, SEC61B, SEC61G, SEC62, SEC63, SEL1L, SEL1L2, SELENOS, SERP1, SHC1, SIL1, SKP1, SREBF1, SREBF2, SRPRB, SSR1, SSR2, SSR3, SSR4, STIP1, STT3A, STT3B, STUB1, SULT1A3, SVIP, SYVN1, TAP1, TAP2, TAPBP, TATDN2, TCP1, TLN1, TMED10, TMED2, TMED7, TMED9, TOR1A, TPP1, TRAF2, TRAM1, TRIM13, TSPYL2, TUSC3, TXNDC5, UAP1, UBA52, UBB, UBC, UBE2D1, UBE2D2, UBE2D3, UBE2D4, UBE2E1, UBE2E2, UBE2E3, UBE2G1, UBE2G2, UBE2I, UBE2J1, UBE2J2, UBE4B, UBQLN1, UBQLN2, UBQLN3, UBQLN4, UBQLNL, UBXN1, UBXN4, UBXN6, UFD1, UGGT1, UGGT2, USO1, USP14, VCP, WFS1, WIPI1, XBP1, YIF1A, YOD1, ZBTB17

Column: Table_4.XLSX-ER319_and_Autophagy_547-Unnamed_12
Caption: 203 ER/UPR genes in the KEGG+Qiagen dataset for a total of 319 ER/UPR genes (**Supplementary Table S4**)  Click here for additional data file
Genes (542): ABL1, ABL2, ACBD5, ACER2, ADRA1A, ADRB2, AKT1, AKT1S1, AKT2, AKT3, AMBRA1, ANXA7, ARSB, ATG10, ATG101, ATG12, ATG13, ATG14, ATG16L1, ATG16L2, ATG2A, ATG2B, ATG3, ATG4A, ATG4B, ATG4C, ATG4D, ATG5, ATG7, ATG9A, ATG9B, ATM, ATP13A2, ATP5IF1, ATP6V0A1, ATP6V0A2, ATP6V0B, ATP6V0C, ATP6V0D1, ATP6V0D2, ATP6V0E1, ATP6V0E2, ATP6V1A, ATP6V1B1, ATP6V1B2, ATP6V1C1, ATP6V1C2, ATP6V1D, ATP6V1E1, ATP6V1E2, ATP6V1G1, ATP6V1G2, ATP6V1H, BAD, BAG3, BCL2, BCL2L1, BCL2L11, BECN1, BECN2, BMF, BNIP3, BNIP3L, BOK, C19orf12, C9orf72, CALCOCO2, CAMKK2, CAPN1, CAPNS1, CASP3, CD84, CDC37, CDK5, CDK5R1, CDKN1B, CDKN2D, CFLAR, CHAF1A, CHMP2A, CHMP2B, CHMP3, CHMP4A, CHMP4B, CHMP4C, CHMP6, CISD2, CLEC16A, CLN3, CLTC, CLU, CPTP, CSNK2A2, CTSA, CTSB, CTSD, CTSK, CTSL, CTSV, CTTN, DAP, DAPK1, DAPK2, DAPK3, DAPL1, DCN, DDIT4, DEPP1, DEPTOR, DHRSX, DNM1L, DRAM1, DRAM2, DRD2, DRD3, DYNLL1, DYNLL2, EEF1A1, EEF1A2, EI24, EIF2AK3, EIF2AK4, EIF2S1, EIF4E, EIF4G1, EIF4G2, EIF4G3, ELAPOR1, EMC6, ENTPD4, EP300, EPG5, EPM2A, ERCC4, ERN1, EVA1A, EXOC1, EXOC4, EXOC7, EXOC8, FBXL2, FBXO7, FBXW7, FEZ1, FEZ2, FIS1, FLCN, FNBP1L, FOXO1, FTH1, FTL, FUNDC1, FUNDC2, FYCO1, FZD5, GABARAP, GABARAPL1, GABARAPL2, GAPDH, GATA4, GBA1, GFAP, GNAI3, GOLGA2, GPSM1, GSK3A, HAP1, HAX1, HDAC10, HDAC6, HERC1, HGF, HGS, HIF1A, HK2, HMGB1, HMGB4, HMOX1, HRAS, HS1BP3, HSP90AA1, HSPA8, HSPB1, HSPB8, HTR2B, HTRA2, HTT, IFI16, IFNG, IFT20, IFT88, IGBP1, IGF1R, IKBKG, IL10, IL10RA, IL4, ILRUN, INS, INSR, IRF8, IRGM, IRS1, IRS2, IRS4, ITGB4, ITPR1, KAT8, KDM4A, KDR, KIF25, KLHL22, KLHL3, KRAS, LACRT, LAMP1, LAMP2, LAMP3, LAMTOR1, LAMTOR2, LAMTOR3, LAMTOR4, LAMTOR5, LARP1, LARS1, LEP, LEPR, LGALS8, LIX1, LIX1L, LRRK2, LRSAM1, LZTS1, MAP1LC3A, MAP1LC3B, MAP1LC3B2, MAP1LC3C, MAP1S, MAP2K1, MAP2K2, MAP3K7, MAPK1, MAPK10, MAPK15, MAPK3, MAPK8, MAPK9, MAPT, MARK2, MCL1, MCOLN1, MCOLN3, MEFV, MET, MFN1, MFN2, MFSD8, MID2, MLST8, MRAS, MT3, MTCL1, MTCL2, MTCL3, MTDH, MTERF3, MTM1, MTMR14, MTMR3, MTMR4, MTMR8, MTMR9, MTOR, MUL1, MVB12A, NAMPT, NBR1, NCOA4, NEDD4, NHLRC1, NLRP6, NOD1, NPC1, NPRL2, NPRL3, NRAS, NRBF2, NRBP2, NSFL1C, OPTN, OSBPL7, PACS2, PAFAH1B2, PARK7, PDPK1, PEG3, PGAM5, PHF23, PIK3C2B, PIK3C3, PIK3CA, PIK3CB, PIK3CD, PIK3R1, PIK3R2, PIK3R3, PIK3R4, PIKFYVE, PIM2, PINK1, PIP4K2A, PIP4K2B, PIP4K2C, PLAA, PLEKHF1, PLEKHM1, PLK2, PLK3, POLDIP2, PPARGC1A, PPP2CA, PPP2CB, PRAP1, PRKAA1, PRKAA2, PRKAB1, PRKAB2, PRKACA, PRKACB, PRKACG, PRKAG1, PRKAG2, PRKAG3, PRKCD, PRKCQ, PRKD1, PRKN, PSAP, PSEN1, PTEN, PTK2, PTPN22, PYCARD, QSOX1, RAB12, RAB1A, RAB1B, RAB23, RAB24, RAB33B, RAB39A, RAB39B, RAB3GAP1, RAB3GAP2, RAB5A, RAB7A, RAB7B, RAB8A, RAF1, RALB, RASIP1, RB1CC1, RETREG1, RGS19, RHEB, RIPK2, RMC1, RNF103-CHMP3, RNF152, RNF185, RNF41, RNF5, ROCK1, RPN2, RPS6KB1, RPS6KB2, RPTOR, RRAGA, RRAGB, RRAGC, RRAGD, RRAS, RRAS2, RUBCN, RUFY4, S100A8, S100A9, SCFD1, SCOC, SEC22B, SEC23A, SEC23B, SESN1, SESN2, SESN3, SH3BP4, SH3GLB1, SIRT1, SIRT2, SLC38A9, SMCR8, SMURF1, SNAP29, SNAPIN, SNCA, SNF8, SNRNP70, SNX14, SNX32, SNX5, SNX6, SPATA18, SPTLC1, SPTLC2, SQSTM1, SRC, SREBF1, SREBF2, SRPX, STAM, STAM2, STAT3, STBD1, STK11, STUB1, STX12, STX17, SUPT20H, SUPT5H, SVIP, SYNPO2, TAB2, TAB3, TBC1D14, TBC1D17, TBC1D25, TBC1D5, TBK1, TCIRG1, TECPR1, TECPR2, TFEB, TICAM1, TIGAR, TLK2, TM9SF1, TMBIM6, TMEM150A, TMEM150B, TMEM150C, TMEM208, TMEM230, TMEM41B, TMEM59, TMEM74, TOLLIP, TOMM7, TP53, TP53INP1, TP53INP2, TPCN1, TPCN2, TRAF6, TRAPPC8, TRIM13, TRIM17, TRIM21, TRIM22, TRIM5, TRIM65, TRIM8, TSC1, TSC2, TSG101, TSPO, UBQLN1, UBQLN2, UBQLN4, UBXN2A, UBXN2B, UBXN6, UCHL1, ULK1, ULK2, ULK3, USP10, USP13, USP30, USP33, USP36, UVRAG, VAMP7, VAMP8, VCP, VDAC1, VIPAS39, VMP1, VPS11, VPS13A, VPS13C, VPS13D, VPS16, VPS18, VPS25, VPS26A, VPS26B, VPS28, VPS29, VPS33A, VPS33B, VPS35, VPS36, VPS37A, VPS37B, VPS37C, VPS37D, VPS39, VPS41, VPS4A, VPS4B, VPS51, VTA1, VTI1A, VTI1B, WAC, WASHC1, WDFY3, WDR24, WDR41, WDR45, WDR45B, WDR6, WDR81, WIPI1, WIPI2, XBP1, XPA, YOD1, ZC3H12A, ZFYVE1, ZKSCAN3, ZMPSTE24

Column: Table_10.XLSX-ER-UPR-S10_Table_ER_UPR_and_autophagy_genes_upregulated_in_FSGS_MN_IgAN_and_DN
Caption: (Figures 1,4; **Supplementary Table S10**)  Click here for additional data file
Genes (76): ACTN4, ARF4, ATXN3, BAG2, BAK1, BAX, BCAP31, BET1, CCT4, CCT7, COPB1, COPB2, CREB3, DERL1, DERL2, DNAJA1, DNAJB2, DNAJC1, DNAJC3, DPAGT1, EIF2S1, ERP29, EXTL2, FKBP14, GMPPA, GMPPB, HLA-A, HLA-B, HLA-E, HLA-F, HLA-G, HSPA5, HSPA8, HTRA2, KDELR3, LMAN2, LMNA, MAN1B1, MAN2B1, MANF, MOGS, NANS, NGLY1, NR3C1, PDIA4, PDIA5, PDIA6, PFDN2, PGM3, PLAA, PPP2R5B, RBX1, RPN2, SAR1B, SEC13, SEC24C, SEC24D, SEC61B, SEC61G, SHC1, SIL1, SREBF1, SRPRB, SSR2, SSR4, TAP1, TMED9, TRAF2, UBA52, UBE2I, UBE2J1, UBXN1, UFD1, VCP, XBP1, YIF1A

Column: Table_10.XLSX-ER-UPR-Unnamed_4
Caption: (Figures 1,4; **Supplementary Table S10**)  Click here for additional data file
Genes (61): ARF4, ATXN3, BAG2, BAK1, BAX, BET1, CCT4, COPB1, COPB2, DAD1, DDIT3, DERL2, DNAJA1, DNAJC1, DNAJC10, DNAJC3, EIF2S1, ERP29, EXTL2, EXTL3, FKBP14, GFPT1, GMPPB, HLA-A, HLA-F, HLA-G, HSP90B1, HSPA4, KDELR3, LMNA, MAN2B1, MANF, MAPK10, NANS, NGLY1, NR3C1, P4HB, PDIA6, PFDN2, PGM3, PLAA, RBX1, RPN2, SAR1B, SEC24D, SHC1, SRPRB, SSR2, SSR4, TAP1, TAPBP, TMED9, UBE2D2, UBE2I, UBE2J1, UGGT2, USO1, USP14, VCP, XBP1, YIF1A

Column: Table_10.XLSX-ER-UPR-Unnamed_8
Caption: (Figures 1,4; **Supplementary Table S10**)  Click here for additional data file
Genes (64): ARFGAP1, ATP6V0D1, ATXN3, BAG2, BAK1, BAX, BCAP31, BET1, CCT4, CCT7, COPB2, CREB3, DERL2, DNAJA1, DNAJB2, DNAJC1, EIF2S1, ERP29, EXTL2, FKBP14, GMPPA, GMPPB, HLA-A, HLA-B, HLA-C, HLA-E, HLA-F, HLA-G, HTRA2, KDELR3, LMAN2, LMNA, MAN1B1, MAN2B1, MANF, NANS, NR3C1, PDIA4, PDIA5, PDIA6, PFDN2, PGM3, PLAA, PPP2R5B, RBX1, RPN2, SEC13, SEC24C, SEC24D, SEC61G, SHC1, SIL1, SRPRB, SSR2, SSR4, TAP1, TMED9, TRAF2, UBE2I, UBE2J1, UBXN1, VCP, XBP1, YIF1A

Column: Table_10.XLSX-ER-UPR-Unnamed_12
Caption: (Figures 1,4; **Supplementary Table S10**)  Click here for additional data file
Genes (34): ATXN3, BAG2, BAX, BCAP31, BET1, CCT7, COPB2, COPE, DPAGT1, ERP29, FKBP14, GMPPB, KDELR3, LMNA, MAN1B1, MAN2B1, MANF, MOGS, NANS, PDIA4, PDIA6, SAR1B, SEC24D, SEC61G, SHC1, SIL1, SRPRB, SSR2, SSR4, TAP1, UBE2I, UBE2J1, XBP1, YIF1A

Column: Table_10.XLSX-Autophagy-S10_Table_ER_UPR_and_autophagy_genes_upregulated_in_FSGS_MN_IgAN_and_DN
Caption: (Figures 1,4; **Supplementary Table S10**)  Click here for additional data file
Genes (70): ACTN4, ADRB2, ATG3, ATG4A, ATG4B, ATG9A, ATP6V0A2, ATP6V0B, ATP6V0E1, CALCOCO2, CASP3, CDC37, CDK5, CHMP2A, CHMP4A, CTSK, DAPK3, DNM1L, DRAM1, EIF2S1, EIF4G3, FEZ1, FIS1, GAPDH, HK2, HMOX1, HSPA8, HTR2B, HTRA2, HTT, IFI16, IFT20, IL10RA, KDR, MAP2K1, MAPK1, MRAS, NRAS, NRBF2, PIK3C2B, PIK3C3, PLAA, PLK2, PLK3, PPP2CA, PTEN, PYCARD, RAB8A, RGS19, RPN2, RPS6KB2, RRAS, SH3GLB1, SNF8, SNRNP70, SPTLC2, SQSTM1, SREBF1, TCIRG1, TMEM208, TP53, TRAF6, TRIM21, TRIM5, TSG101, TSPO, VCP, VDAC1, VPS28, XBP1

Column: Table_10.XLSX-Autophagy-Unnamed_4
Caption: (Figures 1,4; **Supplementary Table S10**)  Click here for additional data file
Genes (66): ADRB2, ATG3, ATG4A, ATP13A2, ATP6V0A2, ATP6V0E1, ATP6V1D, CAMKK2, CDC37, CDK5, DAPK3, DNM1L, DRAM1, DYNLL1, EIF2S1, EIF4G3, FBXL2, FEZ1, GAPDH, HK2, HTR2B, HTT, IFNG, IL10RA, LGALS8, MAP1LC3C, MAP1S, MAP2K1, MAPK10, MID2, MRAS, MTMR9, NRAS, NRBF2, PAFAH1B2, PIK3C2B, PLAA, PLEKHF1, PLK2, PLK3, PPP2CA, PRKAG1, PTPN22, PYCARD, RGS19, RPN2, RRAS, SH3GLB1, SNAP29, SNCA, SNF8, SQSTM1, TCIRG1, TICAM1, TM9SF1, TMEM208, TMEM59, TP53, TRIM21, TRIM5, TSG101, UCHL1, VCP, VDAC1, WDR41, XBP1

Column: Table_10.XLSX-Autophagy-Unnamed_8
Caption: (Figures 1,4; **Supplementary Table S10**)  Click here for additional data file
Genes (44): ADRB2, ATP6V0A2, CASP3, CDC37, CDK5, CLU, CTSK, DNM1L, DRAM1, EIF4G1, FEZ1, HK2, HMOX1, HTR2B, IFI16, IFT20, IL10RA, IRF8, MAP2K1, MAPK1, MCOLN1, MRAS, NRAS, NRBF2, PIK3C2B, PIK3CD, PLEKHF1, PLK2, PLK3, PTEN, PYCARD, QSOX1, RGS19, S100A8, SNAP29, SNF8, SQSTM1, TCIRG1, TMEM208, TP53, TRIM21, TSPO, UCHL1, XBP1

Column: Table_10.XLSX-Autophagy-Unnamed_12
Caption: (Figures 1,4; **Supplementary Table S10**)  Click here for additional data file
Genes (77): ADRB2, ATG4A, ATG7, ATP6V0A2, ATP6V0B, ATP6V0D1, ATP6V0E1, CALCOCO2, CASP3, CDC37, CDK5, CHMP2A, CHMP4A, CTSK, DAPK2, DAPK3, DNM1L, DRAM1, EIF2S1, EIF4G3, FEZ1, HK2, HMOX1, HRAS, HTR2B, HTRA2, HTT, IFI16, IFT20, IL10RA, IRF8, KDR, LGALS8, MAP2K1, MAPK1, MCOLN1, MRAS, NEDD4, NRAS, NRBF2, PIK3C2B, PIK3CD, PIK3R3, PIP4K2A, PLAA, PLEKHF1, PLK2, PLK3, PTEN, PYCARD, QSOX1, RAB8A, RASIP1, RGS19, RPN2, RPS6KB2, RRAS, S100A8, S100A9, SH3GLB1, SNAP29, SNF8, SNRNP70, SPTLC2, SQSTM1, SRPX, TCIRG1, TMEM208, TP53, TRAF6, TRIM21, TRIM22, TRIM5, TSPO, VCP, VPS28, XBP1

Column: Table_9.XLSX-Downregulated_gene_lists-S9_Table_Analysis_of_MN_FSGS_and_IgAN_downregulated_genes_P_0_01
Caption: (**Supplementary Table S9**)  Click here for additional data file
Genes (1167): A1CF, A4GALT, AASS, ABAT, ABCA2, ABCA5, ABCA8, ABCC2, ABCC6, ABCG2, ABHD10, ABI1, ABTB2, ACAA1, ACACB, ACADL, ACADM, ACADSB, ACAT1, ACBD4, ACE2, ACKR3, ACO1, ACO2, ACOT11, ACOX2, ACSF2, ACSL1, ACSM3, ACSM5, ACSS3, ACVR1B, ACY1, ADCY1, ADGB, ADGRF5, ADGRG6, ADH1C, ADH5, ADH6, ADI1, ADIPOR2, ADNP2, ADRA1B, ADRA2C, AFF2, AFF4, AFG3L2, AFM, AFP, AFTPH, AGL, AGPAT3, AGRN, AGXT, AHCTF1, AHCY, AHCYL2, AIF1, AIFM1, AKAP1, AKAP8, AKR7A3, ALAD, ALB, ALDH1L1, ALDH2, ALDH3A2, ALDH3B1, ALDH4A1, ALDH5A1, ALDH6A1, ALDH8A1, ALDOB, ALDOC, ALPL, AMFR, AMT, ANG, ANGPTL3, ANK2, ANKEF1, ANKRD10, ANKRD46, ANKRD55, ANKS1A, ANKS1B, ANXA9, AOX1, AP1M2, APOB, APOE, APOH, APOLD1, APOM, APPBP2, AQP2, AQP6, AQP7, AQP8, ARG2, ARHGAP19, ARHGAP32, ARHGAP5, ARHGEF11, ARHGEF16, ARHGEF18, ARHGEF28, ARID5B, ART4, ASB13, ASPA, ASS1, ATG14, ATM, ATP11A, ATP12A, ATP6V0A4, ATP6V1B1, ATP6V1G2, AUH, AUTS2, AVPI1, AXIN1, AZGP1, B3GALNT1, B3GALT2, B3GNT4, BAG3, BAHCC1, BAIAP2, BAIAP3, BBOX1, BCAS3, BCL2, BCL2L1, BCL2L13, BCR, BDH1, BDH2, BEND5, BHLHE40, BHMT, BHMT2, BICRA, BICRAL, BIK, BIN1, BLTP1, BMP5, BMP8A, BMPR1A, BPHL, BST1, BTBD2, BTG2, BTG3, C11orf71, C1orf21, C2CD5, C2orf72, C5, C6, C6orf15, C7, CA12, CA2, CALB1, CALCA, CALCOCO1, CALML3, CALML4, CAMK2G, CASP8AP2, CBFA2T2, CCDC6, CCDC91, CCL21, CCNG2, CCNL1, CCP110, CCT6B, CD163, CD164, CD209, CD46, CD69, CD83, CDC42EP2, CDC42EP4, CDC50B, CDH1, CDH10, CDH16, CDHR2, CDHR5, CDK5RAP2, CDKL5, CDS1, CEBPB, CEBPD, CELSR1, CEMIP2, CES2, CES3, CFAP74, CGA, CHAF1B, CHD7, CHD8, CHERP, CHGB, CHI3L1, CHIC2, CHL1, CHN2, CHP2, CHRND, CHST5, CILK1, CIRBP, CISH, CITED2, CLASP1, CLCA1, CLCN1, CLCN6, CLCNKB, CLDN15, CLDN8, CLEC1A, CLINT1, CLIP1, CLIP4, CLSTN2, CNDP2, CNIH3, CNNM2, CNTFR, COBLL1, COL14A1, COLEC11, CORO2A, COX11, CPM, CPN2, CPNE6, CPSF7, CR1, CR2, CRB1, CRH, CRISPLD2, CRY2, CRYAA, CRYL1, CRYM, CRYZ, CSHL1, CSRNP3, CTF1, CTH, CTNNB1, CTNNBIP1, CTNND1, CTSB, CTSH, CTSV, CUBN, CWH43, CXCL12, CXCL14, CYB5A, CYFIP2, CYP27B1, CYP2B6, CYP39A1, CYP3A4, CYP3A43, CYP3A5, CYP3A7, CYP4A11, CYP4F2, CYP4F3, DAB2, DAO, DAPK1, DBP, DCAF8, DCN, DCUN1D2, DCXR, DDAH1, DDB1, DDC, DDIT4, DDX25, DDX60, DECR2, DEFB1, DENND4C, DEPDC5, DEPP1, DEPTOR, DHRS11, DHRS3, DHTKD1, DHX32, DHX35, DHX58, DIO1, DIO3, DIP2C, DIXDC1, DLAT, DLG5, DMTN, DNAJB1, DNAJC12, DNAJC28, DNASE1, DNASE1L3, DNMT3L, DNPH1, DOCK1, DOP1A, DPEP1, DPP4, DPT, DPYS, DSTYK, DUS4L, DUSP1, DUSP2, DYNC2H1, DZIP3, EAF2, ECHDC3, ECHS1, ECI2, EDA, EDAR, EEF1AKMT3, EEIG1, EFCAB6, EGF, EGFL6, EHBP1, EHHADH, ELAVL4, ELF2, ELF5, ELK1, ELL, ELL2, EMX2, ENOPH1, ENOX2, ENPP2, ENTPD5, EPB41L1, EPB41L3, EPB41L4B, EPCAM, EPCIP, EPHX1, EPHX2, EPM2A, EPS8L2, ERBB2, ERBIN, ERCC4, ESR1, ESR2, ESRP1, ESRP2, ESRRG, ETNK2, ETNPPL, EVC, EYA1, EZR, F11, FA2H, FABP1, FAM107A, FAM117A, FAM135A, FAM13A, FAM20B, FAM53B, FAXDC2, FBLN5, FBP1, FBXL5, FBXO17, FBXO21, FBXO3, FBXO34, FCGRT, FGFBP1, FGFR2, FGFR4, FGGY, FKBP5, FKBP8, FMO5, FMR1, FOLH1, FOSB, FOXE3, FOXI1, FOXN2, FOXO1, FOXO3, FOXRED2, FRMPD1, FST, FTCD, FTL, FUT6, FXYD2, FXYD3, FYN, FZD4, FZD7, FZD8, G6PC1, GABRR2, GADD45B, GADD45G, GALNT4, GAMT, GAREM1, GAS2L1, GAS6, GATA6, GATD3, GATM, GBA3, GCDH, GCHFR, GCLC, GDPD2, GGA2, GGH, GHR, GIPC2, GJB1, GK, GLB1L2, GLDC, GLO1, GLS, GLUD1, GLUL, GLYAT, GLYR1, GNMT, GOLGB1, GOT1, GP5, GPA33, GPATCH3, GPATCH8, GPBP1L1, GPC4, GPD1, GPD1L, GPR137B, GPR161, GPR22, GPRASP1, GPRC5C, GPT, GPX3, GRAMD1C, GREB1, GRHL2, GRID2, GRK3, GRPR, GSR, GSTA1, GSTA3, GSTA4, GSTM4, GTPBP1, GULP1, GYG2, H6PD, HAAO, HADH, HAO2, HDAC11, HDAC6, HDHD3, HERC3, HFE, HGD, HILPDA, HLF, HMGCS2, HNF4A, HNMT, HNRNPDL, HNRNPH1, HNRNPL, HOXB1, HP1BP3, HPCA, HPD, HPN, HPSE2, HRG, HSD11B2, HSD17B14, HSPA12A, HSPA1B, HSPA1L, HSPA9, HSPB8, HYAL1, HYAL4, ICOSLG, IFNA10, IFNA7, IFT140, IFT22, IL13, IL17RC, IL1R2, IL22RA1, IL6R, IMPA2, IMPACT, ING2, INSIG1, INSR, IP6K2, IPCEF1, IPO8, IQCH, IRAK3, IRS2, ISCA1, ITCH, ITGA9, ITPKC, IVNS1ABP, JADE2, JAK3, JARID2, JUN, JUNB, JUND, KAT8, KBTBD11, KCNG1, KCNH6, KCNJ15, KCNJ16, KCNK5, KCNMB2, KCNMB4, KCNQ1, KCTD2, KCTD3, KDM2A, KDM3B, KHK, KHSRP, KIT, KL, KLF15, KLF6, KLF9, KLHL26, KLHL3, KLK1, KMO, KNG1, KYAT1, L2HGDH, LAMA3, LAMP3, LANCL1, LDHB, LEFTY1, LETMD1, LGALS4, LGMN, LIPG, LMX1B, LONRF3, LOX, LPIN1, LPL, LRIG2, LRP2, LRPPRC, LRRC1, LRRC15, LRRC19, LRRC2, LRRTM2, LSS, LTBP2, LY6E, LY75, MACROD1, MAGEL2, MAGIX, MAN1A1, MAN1C1, MAOA, MAOB, MAP3K20, MAP3K5, MAP4K3, MAP7, MAPT, MARF1, MAT2A, MAT2B, MATCAP2, MBTPS2, MCCC1, MCCC2, MCL1, MCOLN3, MCPH1, MFN2, MGAM, MIA3, MICU1, MIIP, MKNK2, MKS1, MMP24, MMP28, MOBP, MPP1, MPP2, MPP3, MRTFA, MSL2, MSRA, MST1R, MT1E, MT1F, MT1G, MT1M, MT1X, MT2A, MT4, MTARC2, MTFR1, MTHFD2, MTHFR, MTHFS, MTMR3, MTNR1A, MUC13, MXI1, MYBPC3, MYL5, MYO5C, MYO7A, MYOD1, MYOG, MYOZ3, MYRIP, MYT1, N4BP2L1, NCOA2, NDRG1, NDRG4, NECAB3, NEDD4L, NEDD9, NEK9, NEUROD6, NFIL3, NFKBIA, NFRKB, NGF, NHERF1, NINL, NIPSNAP1, NOD1, NONO, NOTCH2, NOX4, NPAP1, NPL, NQO1, NQO2, NR0B2, NR3C2, NR4A2, NR4A3, NRIP1, NSD3, NUBPL, NUCB1, NUDT21, NUDT4, NUDT6, NUMA1, OCA2, OGDHL, OPA1, OR7C2, OSBP, OSBPL10, OSBPL9, OSGIN2, OTUD7B, OXSR1, PAH, PAK4, PAK6, PALM, PALS1, PAPSS2, PARD6A, PARD6B, PARL, PATJ, PATZ1, PAX4, PAX6, PBLD, PBXIP1, PCBP2, PCCA, PCF11, PCIF1, PCK1, PCK2, PCMTD2, PCNP, PCSK1N, PCSK6, PCTP, PCYT2, PDE10A, PDE8A, PDK2, PDK4, PDXDC1, PDZK1, PDZK1IP1, PECR, PEG10, PELI2, PEPD, PER1, PER2, PER3, PEX19, PEX3, PEX5, PFKFB2, PGPEP1, PGRMC1, PHF7, PHGDH, PHKA2, PHYH, PIGV, PIK3C2G, PIK3IP1, PIK3R1, PIP4K2B, PIPOX, PISD, PKP2, PKP4, PLAGL2, PLCE1, PLCG2, PLEKHF2, PLEKHG3, PLG, PLIN1, PLPPR1, PLSCR4, PNMT, PNPLA2, POLD3, PPARA, PPARGC1A, PPEF1, PPP1CB, PPP1R10, PPP1R12B, PPP1R16B, PPP1R26, PPP1R3D, PPP2R3A, PPP4R3A, PRCC, PRDM1, PRDM9, PRKAB1, PRKAR2B, PRKCD, PRKCI, PRKN, PRLR, PRODH, PRODH2, PROZ, PRPH, PRR15L, PRRG4, PRSS12, PRSS16, PRSS8, PRUNE1, PSAT1, PTGDS, PTGER1, PTGFR, PTPN9, PTPRF, PTPRS, PTPRU, PUM2, PVALB, PXMP2, QDPR, R3HDM2, RAB11FIP2, RAB11FIP3, RAB11FIP5, RAB17, RAB26, RAB29, RADX, RALYL, RANGAP1, RARB, RASL11B, RBBP4, RBM15B, RDX, REC8, RENBP, RERE, RETREG1, RFXAP, RGS1, RHBG, RHCG, RHO, RHOB, RHOBTB2, RHOBTB3, RIDA, RIPK4, RNASE4, RND3, RNF114, RNF128, RNF138, RNF186, RNF32, RORC, RPS6KA5, RRAGC, RSAD2, RSBN1, RTF1, RXRA, S100A7, SAFB2, SALL2, SASH1, SAXO6, SCD5, SCN2A, SCN2B, SCNN1A, SDC1, SDHA, SDHB, SDHD, SELENBP1, SELP, SEMA3C, SEMA4D, SEMA6D, SENP2, SENP7, SERPINA4, SERPINA5, SERPINA6, SERPINF2, SET, SF3A3, SF3B4, SFTPC, SFXN1, SGK2, SGK3, SGPP1, SH3BP4, SH3GL2, SH3GLB2, SH3YL1, SHANK2, SHCBP1L, SHLD2, SHMT1, SIK1, SIK3, SIPA1L3, SIRPA, SIRT1, SIRT3, SIRT5, SIX3, SKAP1, SLBP, SLC10A2, SLC11A2, SLC12A3, SLC12A6, SLC13A1, SLC13A2, SLC13A3, SLC16A2, SLC16A4, SLC17A1, SLC17A3, SLC19A2, SLC1A1, SLC1A5, SLC22A11, SLC22A4, SLC22A5, SLC22A6, SLC22A8, SLC25A1, SLC25A10, SLC25A12, SLC25A28, SLC25A36, SLC25A40, SLC25A44, SLC26A4, SLC27A2, SLC2A2, SLC2A4RG, SLC2A5, SLC34A1, SLC37A4, SLC38A2, SLC43A1, SLC47A1, SLC4A4, SLC5A2, SLC66A2, SLC67A1, SLC6A13, SLC6A16, SLC6A2, SLC7A7, SLC7A8, SLC7A9, SLC8A1, SLCO4A1, SLCO4C1, SLF2, SLIT2, SLTM, SMAD4, SMAD5, SMARCA2, SMARCC1, SMCHD1, SMO, SMPDL3A, SMYD5, SNED1, SNTA1, SNX15, SNX27, SNX5, SOCS1, SOCS5, SOCS6, SOWAHC, SOX10, SOX13, SOX3, SP1, SPAG16, SPAG5, SPRR3, SPSB1, SPTB, SPTBN4, SRGAP2, SRRM1, SRSF4, SS18, SSTR2, SSX2IP, ST13, ST18, ST8SIA5, STAB2, STAP1, STARD8, STBD1, STK24, STK32B, STMN1, STMN4, STRA6, STX7, SUCLG1, SUCLG2, SUGCT, SULT1A2, SULT1C2, SUN2, SUOX, SYF2, SYN2, SYNE3, SYT13, TAB1, TAB2, TACC1, TACC2, TAF1, TAS2R10, TATDN2, TBC1D13, TBC1D5, TBC1D8B, TCEA2, TEF, TENT5A, TENT5C, TERF2, TET3, TEX11, TFCP2L1, TFEC, TFRC, TGFA, TGIF1, THBS1, THRA, TIPARP, TKFC, TLK1, TLN2, TM4SF5, TM7SF2, TMBIM6, TMEM100, TMEM176A, TMEM38B, TMPRSS2, TMT1A, TNFRSF8, TNNT2, TOB2, TOGARAM1, TOLLIP, TPMT, TRAF4, TRAPPC10, TREH, TRHDE, TRIM13, TRIM29, TRPM3, TRPM6, TSC22D3, TSPAN12, TSPOAP1, TSPYL2, TSPYL5, TST, TTC38, TTPA, TUB, TUBAL3, TUBGCP3, TULP4, TUT4, TXNIP, UBL3, UBOX5, UGT2A3, UGT2B28, ULK1, UMOD, UNC119, UNG, UPB1, URI1, USH1C, USP11, USP2, USP25, USP46, VDR, VIPR1, VPS13C, VPS13D, VWF, WBP11, WDFY3, WDR26, WDTC1, WEE1, WNT5A, WWC2, WWP2, XPNPEP2, XPO7, YY2, ZBTB14, ZBTB16, ZBTB18, ZBTB22, ZBTB38, ZBTB6, ZC3H4, ZCCHC14, ZFAND5, ZFP2, ZFP36, ZFPM2, ZHX3, ZMYM3, ZNF107, ZNF124, ZNF140, ZNF146, ZNF160, ZNF165, ZNF189, ZNF211, ZNF230, ZNF292, ZNF331, ZNF395, ZNF510, ZNF512B, ZNF609, ZNF671, ZNF76, ZNF821, ZNF839, ZP2, ZSCAN5A, ZXDC
